Paper: PMC12333941
Gene lists read by software from the paper's tables and supplementary files (Rummagene). Names were converted to human gene symbols, whatever the organism studied; row order is not kept.

Column: jciinsight-10-194633-s008.pdf-12-Unnamed_0
Genes (15): IL18, IL15, CCL19, CXCL11, OLR1, CXCL10, CXCL12, IL7, IL6, OSM, CSF3, CSF1, VEGFA, HGF, CCL8
